Paper: PMC9348607
Source: Rummagene, which extracts columns of genes from supplementary tables. Genes are given as human symbols even where the study used another organism, and not in the table's order.

Column: v1.xml-Extended_Data_Table_1-Gene_s
Genes (15): HECTD4, RGPD1, GIPC1, LMNB2, MED16, BCL2L11, LINGO3, ABCD3, CSNK1E, BRD4, RALGAPA2, ACVR2A, ZNF706, LRP12, FAM193B
